Paper: PMC6340991
Source: Rummagene, which extracts columns of genes from supplementary tables. Genes are given as human symbols even where the study used another organism, and not in the table's order.

Column: fmicb-09-03168.nxml--Primer
Genes (8): ATP5PF, F10, F11, F2, F5, F7, F8, F9
